Paper: PMC4916530
Source: Rummagene, which extracts columns of genes from supplementary tables. Genes are given as human symbols even where the study used another organism, and not in the table's order.

Column: 13630_2016_Article_40.nxml--Protein
Caption: groups has revealed direct genetic and functional links between DDR and ciliogenesis (Tables 1, **2**)  Examples of established DDR-associated proteins currently linked to ciliogenesis and/or ciliopathy disordersATMINATRFAN1MRE11ORC1VCP/p97
Genes (5): ATR MRE11 ORC1 FAN1 ATMIN
